Paper: PMC13713062
Source: Rummagene, which extracts columns of genes from supplementary tables. Genes are given as human symbols even where the study used another organism, and not in the table's order.

Column: v1.xml-Table_1-Mutated_gene
Genes (5): ASXL1, EZH2, JAK3, KMT2C, NOTCH1
